Source: Rummagene, which extracts columns of genes from supplementary tables. Genes are given as human symbols even where the study used another organism, and not in the table's order.

Genes (6): OTUB1 OTUD1 OTUD3 OTULIN YOD1 ZRANB1
Column: v1.xml-Table_1-DUB

Genes (8): OTUB1 OTUD1 OTUD3 OTULIN STAMBP USP21 YOD1 ZRANB1
Column: v1.xml-Table_2-DUB

Paper: PMC5011418
